Paper: PMC12552295
Gene lists read by software from the paper's tables and supplementary files (Rummagene). Names were converted to human gene symbols, whatever the organism studied; row order is not kept.

Column: 10787_2025_Article_1959.nxml-Table_1-Gene; 10787_2025_1959_MOESM1_ESM.xlsx-eTable_1-Unnamed_3
Genes (37): ANXA1, ANXA3, NR3C1, GP1BA, HSPA5, THBD, CXCL8, RPS6KA3, CASP3, PTGES3, PTGS2, MYC, CXCR1, PTGS1, AKR1C1, PPARA, CASP1, NEU1, HMGCR, BCL2, TRPV1, NOS2, FABP2, NR1I2, S100A7, TNFAIP6, NR0B1, EDNRA, CXCR2, TP53, PPARG, PCNA, CFTR, SLC6A4, NFKBIA, SLC6A2, CCND1

Column: 10787_2025_1959_MOESM1_ESM.xlsx-eTable_3-Unnamed_1
Genes (9): CASP1, MYC, SLC6A4, AKR1C1, CASP3, HSPA5, TNFAIP6, CCND1, ANXA1

Column: 10787_2025_1959_MOESM1_ESM.xlsx-eTable_4-Unnamed_34
Genes (13): LST1, FCGR3A, CD79A, S100A9, PF4, HLA-DPB1, CCL5, PPBP, LDHB, GZMK, CCR7, GZMB, LTB

Column: 10787_2025_1959_MOESM1_ESM.xlsx-eTable_4-Unnamed_35
Genes (27): AKR1C1, CXCR1, PTGS1, CA2, PPARA, S100A7, CASP1, NEU1, HSPA5, CFTR, PCNA, GP1BA, TP53, HMGCR, THBD, EDNRA, BCL2, PPARG, CXCL8, CA3, RPS6KA3, TNFAIP6, FABP2, PNLIP, CXCR2, CCND1, PTGS2

Column: 10787_2025_1959_MOESM1_ESM.xlsx-eTable_4-Unnamed_38
Genes (7): HDAC2, GGPS1, FDPS, NR3C1, NR3C2, PLA2G4A, PGR
